Paper: PMC10733148
Gene lists read by software from the paper's tables and supplementary files (Rummagene). Names were converted to human gene symbols, whatever the organism studied; row order is not kept.

Column: 43018_2023_656_MOESM2_ESM.xlsx-Supplementary_Table_1-Unnamed_1
Caption: immune cells and individual activating and inhibitory FcγRs in human bone marrow (Supplementary Table **1**)  Supplementary Tables 1–4
Genes (21): CCR7, CD19, CD27, CD28, CD33, CD34, CD38, CD4, CD47, CD70, CD8A, CXCR5, ENTPD1, FAS, FCGR2A, FCGR2B, HAVCR2, IL3RA, NCAM1, THBD, THY1

Column: 43018_2023_656_MOESM3_ESM.xlsx-Fig_2b-Var
Caption: **Source data**  Statistical source data for Figs. 1–8 and Extended Data Figs. 1–3, 5 and 6
Genes (11): ASXL1, CEBPA, DNMT3A, EZH2, FLT3, KIT, NPM1, RUNX1, TET2, TP53, WT1

Column: 43018_2023_656_MOESM3_ESM.xlsx-Fig_2b-marker
Caption: **Source data**  Statistical source data for Figs. 1–8 and Extended Data Figs. 1–3, 5 and 6
Genes (8): CD33, CD34, CD47, CD70, FCGR2A, HAVCR2, IL3RA, THY1

Column: 43018_2023_656_MOESM3_ESM.xlsx-Fig_2c-marker
Caption: **Source data**  Statistical source data for Figs. 1–8 and Extended Data Figs. 1–3, 5 and 6
Genes (7): CD33, CD34, CD47, CD70, HAVCR2, IL3RA, THY1

Column: 43018_2023_656_MOESM3_ESM.xlsx-Fig_2d-r_values
Caption: **Source data**  Statistical source data for Figs. 1–8 and Extended Data Figs. 1–3, 5 and 6
Genes (7): CD33, CD34, CD47, CD70, FCGR2A, HAVCR2, IL3RA

Column: 43018_2023_656_MOESM3_ESM.xlsx-Fig_6a-PG_Genes
Caption: **Source data**  Statistical source data for Figs. 1–8 and Extended Data Figs. 1–3, 5 and 6
Genes (1302): AARS1, AARS2, AASDHPPT, ABCB10, ABCB6, ABCD3, ABCE1, ABCF2, ABHD10, ABHD11, ABHD12, ACAA1, ACAD9, ACADSB, ACBD5, ACOT13, ACOT9, ACSF3, ACTG1, ACTN4, ADAM10, ADISSP, ADPGK, AGPAT5, AGPS, AHSA1, AIFM1, AK2, AK3, AK4, ALDH18A1, ALDH1A2, ALDH4A1, ALDH9A1, ALG11, ALG2, ALG3, ALKBH7, ALYREF, ANK1, ANKRD31, ANXA1, AP1S1, AP2A1, AP2M1, AP2S1, APEH, APEX1, API5, APMAP, APOE, APOO, APRT, ARF4, ARG1, ARG2, ARHGEF2, ARIH1, ARL1, ARMC1, ARMC10, ARPC2, ARPC3, ARV1, ASNS, ATAD3A, ATAD3B, ATL2, ATP13A1, ATP1A1, ATP1B3, ATP2A2, ATP2B3, ATP5F1D, ATP5IF1, ATP5ME, ATP5MF, ATP5MG, ATP5MK, ATP5PD, ATP5PO, ATP6V0C, ATP6V1A, ATP6V1E1, ATP6V1F, ATP6V1G1, ATP7A, ATPAF1, ATPAF2, ATXN10, AURKAIP1, B3GNT2, BAX, BCAT1, BCKDK, BCL2L1, BCL2L13, BCLAF1, BET1L, BLMH, BLOC1S2, BMP2K, BNIP1, BOLA3, BOP1, BTF3, BYSL, C15orf40, C19orf25, C1QBP, C22orf39, C8orf82, CACNG6, CACYBP, CAD, CALML5, CAMLG, CANX, CAPNS1, CAPRIN1, CAPZA1, CASP14, CBS, CBX3, CCAR1, CCDC134, CCDC47, CCDC51, CCDC86, CCNA2, CCNDBP1, CD320, CD46, CD47, CD58, CDC73, CDK1, CDK2, CDK5RAP3, CDK7, CDKAL1, CEBPZOS, CERS6, CHCHD10, CHCHD3, CHCHD4, CIAO2B, CIRBP, CISD2, CLCC1, CLINT1, CLNS1A, CLPB, CLPP, CLPTM1, CLPTM1L, CLPX, CLTA, CLTB, CLTC, CMC1, CMC2, CMTM6, CNBP, CNN2, CNNM3, CNP, CNPY2, COIL, COLGALT1, COMTD1, COPA, COPB1, COPB2, COPE, COPS3, COQ5, COQ6, CORO1B, COX11, COX17, COX18, COX19, COX4I1, COX5A, COX6B1, COX6C, COX7A2, COX7A2L, COXFA4, CPNE3, CPOX, CPSF6, CREG1, CRKL, CRYZ, CS, CSF2RB, CSNK2A2, CSTA, CSTB, CTBP1, CTDSP1, CTSG, CTU2, CUL5, CYB5B, CYB5R1, CYB5R3, CYCS, CYP51A1, CZIB, DAD1, DAP3, DAZAP1, DBI, DCAKD, DCD, DCTPP1, DCXR, DDB1, DDOST, DDRGK1, DDX1, DDX21, DDX28, DDX39A, DDX5, DECR1, DEGS1, DENR, DERL1, DGAT1, DHODH, DHRS1, DHRS3, DHRS7, DHRS7B, DHTKD1, DHX30, DHX9, DIABLO, DLST, DNAJA1, DNAJA2, DNAJB1, DNAJB11, DNAJB12, DNAJC1, DNAJC11, DNAJC19, DNAJC8, DNM1L, DOLPP1, DPM1, DPY30, DRG1, DSC1, DSG1, DSP, DUT, DYNC1H1, DYNLL2, EARS2, ECHS1, ECI2, ECPAS, ECSIT, EDC4, EDEM3, EEF1B2, EEF1D, EEF1G, EFCAB5, EFHD2, EHBP1L1, EIF2A, EIF2B3, EIF2S1, EIF2S2, EIF2S3, EIF3D, EIF3E, EIF3F, EIF3G, EIF3K, EIF3M, EIF4A2, EIF4E, EIF4EBP1, EIF4G1, EIF4H, EIF5, EIF5A, EIF5B, EIF6, ELAVL1, ELMOD2, ELOVL1, ELOVL6, EMC1, EMC10, EMC6, EMD, ENDOD1, ENSA, ENY2, EPB41, EPB41L2, EPHX1, EPRS1, ERAL1, ERGIC3, ERH, ERMP1, ERO1A, ERVK3-1, ESD, ESYT2, ETF1, ETFA, ETFB, EWSR1, EXOC1, EXOSC3, EXOSC6, EZR, FABP5, FADS1, FAF2, FAHD1, FAHD2B, FAM162A, FAM20B, FAM50A, FARS2, FASN, FASTKD5, FCGR2A, FDFT1, FDPS, FDX1, FEN1, FERMT3, FH, FIS1, FKBP1A, FLG2, FLNA, FLNC, FMC1, FN3K, FOXRED1, FRMPD3, FUNDC1, FUNDC2, FXN, GABARAPL2, GADD45GIP1, GALNT2, GALNT5, GALNT7, GANAB, GAR1, GARS1, GATB, GCAT, GCDH, GCLM, GDPD1, GEMIN5, GET3, GFM1, GFM2, GFPT1, GLG1, GLS, GM2A, GNAI3, GNB1L, GNB2, GNG5, GNL2, GNL3, GOLGA2, GOLGA3, GOLGA7, GOLIM4, GOLPH3, GOLPH3L, GOLT1B, GOT2, GP1BB, GRPEL1, GSPT1, GSPT2, GSTP1, GTF2I, GTPBP10, GTPBP3, GUF1, H1-2, H1-5, HACD3, HACL2, HADHB, HAT1, HAX1, HBE1, HBG1, HBG2, HBZ, HCCS, HDGFL2, HDHD5, HEBP2, HEPH, HEXB, HIBADH, HIGD2A, HINT1, HM13, HMBS, HMGCL, HMOX2, HNRNPA0, HNRNPA2B1, HNRNPK, HNRNPM, HPRT1, HRNR, HSD17B10, HSD17B11, HSD17B4, HSDL1, HSDL2, HSP90AB1, HSPA8, HSPBP1, HSPD1, HSPH1, HTATIP2, HTRA2, IARS2, IBA57, IDE, IDH3B, IDI1, IER3IP1, IFITM1, IFITM3, IFT25, IGF2BP1, IGF2BP3, IKBIP, ILKAP, IMMP2L, IMMT, IPO7, ISCA1, ISCA2, ISOC2, ITGAV, ITGB1, ITPA, ITPRIP, JAGN1, JPT1, JPT2, JUP, KARS1, KATNA1, KCNN4, KCTD5, KDELR2, KGD4, KIAA2013, KIDINS220, KPLCE, KPNA4, KPNB1, KPRP, KRT1, KRT10, KRT13, KRT14, KRT16, KRT17, KRT19, KRT2, KRT25, KRT27, KRT28, KRT3, KRT5, KRT6B, KRT71, KRT72, KRT73, KRT77, KRT78, KRT79, KRT8, KRT80, KRT9, KRTCAP2, KTN1, LACTB2, LAGE3, LAMTOR1, LAMTOR2, LAMTOR3, LAMTOR4, LAMTOR5, LARP1, LARP4, LARS2, LASP1, LBR, LDAH, LEMD2, LETM1, LGALS7B, LMF2, LMNB1, LONP1, LPCAT2, LRPPRC, LRRC40, LRRC59, LRRC7, LSG1, LSM2, LSM3, LSM5, LSM6, LSM8, LYN, LYPLA2, LYPLAL1, LYRM2, LYRM4, LYRM7, MACF1, MACROD1, MAD2L1, MAN1A1, MAN1A2, MAP2K1, MAPK1, MARCHF5, MARCKSL1, MAVS, MCAT, MCFD2, MCM6, MCM7, MCTS1, MCU, MDH2, ME2, MECR, MESD, MFN2, MGME1, MGST1, MGST2, MIA3, MICOS10, MICOS13, MIEF1, MIF, MIMS1, MIMS2, MIPEP, MIX23, MKKS, MLEC, MMGT1, MOCS1, MPC1, MPO, MPV17, MRM1, MRM3, MRPL1, MRPL10, MRPL12, MRPL13, MRPL14, MRPL16, MRPL17, MRPL18, MRPL20, MRPL22, MRPL24, MRPL27, MRPL28, MRPL30, MRPL33, MRPL34, MRPL37, MRPL38, MRPL39, MRPL4, MRPL40, MRPL41, MRPL44, MRPL46, MRPL47, MRPL48, MRPL50, MRPL53, MRPL55, MRPL58, MRPL9, MRPS12, MRPS15, MRPS16, MRPS2, MRPS21, MRPS22, MRPS23, MRPS24, MRPS25, MRPS26, MRPS27, MRPS31, MRPS33, MRPS34, MRPS35, MRPS5, MRPS6, MRPS7, MRPS9, MSH2, MSH6, MSMO1, MSRB2, MT-ND4, MTCH2, MTDH, MTERF3, MTFR2, MTHFD1L, MTIF2, MTO1, MTX1, MUCL1, MXRA7, MYD88, MYDGF, MYH10, MYH9, MYL4, MYL6, NAA50, NADK2, NAF1, NAPA, NAPG, NAPRT, NARF, NASP, NAT10, NBAS, NCAPG, NCBP2AS2, NCR3LG1, NDC1, NDUFA11, NDUFA13, NDUFA2, NDUFA5, NDUFA8, NDUFAB1, NDUFAF1, NDUFAF2, NDUFAF3, NDUFAF4, NDUFB1, NDUFB10, NDUFB3, NDUFB4, NDUFB6, NDUFB7, NDUFB9, NDUFC2, NDUFS1, NDUFS4, NDUFS5, NDUFS6, NEDD8, NENF, NFU1, NGLY1, NHP2, NIPSNAP2, NMT1, NMU, NNT, NOLC1, NOMO1, NOMO2, NPM1, NPM3, NRAS, NSUN2, NT5DC2, NUCKS1, NUDC, NUDT19, NUDT5, NUDT8, NUFIP2, NUP153, NUP155, NUP160, NUP188, NUP205, NUP210, OCIAD1, OGDH, OGDHL, OPA3, ORMDL3, OSBP, OSBPL3, OSGEP, OTUB1, OXSM, OXSR1, P3H1, P4HA1, P4HB, PA2G4, PABPC1, PABPC4, PABPN1, PAF1, PAFAH1B3, PAGE1, PAGE5, PAICS, PARS2, PC, PCBP1, PCBP2, PCK2, PCMT1, PCMTD2, PCNA, PCNP, PDAP1, PDCD10, PDCD5, PDCD6IP, PDE12, PDHA1, PDIA5, PDK1, PDLIM4, PDLIM5, PDLIM7, PEA15, PEF1, PEX14, PEX16, PEX3, PEX6, PFDN1, PFDN2, PFDN5, PFDN6, PFKP, PFN1, PGAM5, PGD, PGP, PGPEP1, PGRMC1, PGRMC2, PHB2, PHF5A, PIGK, PIGT, PIN1, PIN4, PIP, PIP4P2, PITHD1, PITRM1, PKMYT1, PKP1, PKP3, PLAA, PLBD2, PLCH1, PLD3, PLP2, PMPCA, PNKD, PNPT1, POFUT1, POLDIP2, POLR1A, POLR2L, POLRMT, PPA2, PPIH, PPM1F, PPOX, PPP1CC, PPP1R10, PPT1, PRDX3, PRELID2, PREPL, PRKAG1, PRKAR1A, PRKDC, PRKRA, PRORP, PRPF19, PRPF6, PRPF8, PRRC2C, PRSS1, PRSS3, PRTN3, PSIP1, PSMA1, PSMA4, PSMB3, PSMB6, PSMC4, PSMD11, PSMD12, PSMD4, PSMD6, PTBP1, PTCD3, PTGES2, PTGES3, PTPN1, PTPN11, PTPRC, PTRH1, PTRHD1, PUF60, PXMP2, PYCR2, QPCTL, QRSL1, QSOX2, QTRT1, RAB10, RAB11A, RAB11B, RAB11FIP1, RAB14, RAB18, RAB1A, RAB1B, RAB27A, RAB35, RAB5A, RAB5B, RAB5C, RAB6A, RAB6B, RAB7A, RAB8A, RAB9A, RABL3, RAC1, RAC2, RALA, RALB, RAN, RANBP1, RANBP2, RANGAP1, RAP1A, RAP1B, RAP2C, RARS1, RARS2, RASSF3, RBBP4, RBM25, RBM28, RBM3, RBMX, RBX1, RCC1L, RCC2, RCN2, RCOR1, RDH10, RDH11, RDH13, RDH14, RDX, RECQL, REEP4, REEP6, RER1, RETREG3, REXO2, RFC4, RHBDD1, RHOA, RHOT1, RHOT2, RMDN1, RMND1, RNF149, RNPS1, ROMO1, ROS1, RPL10, RPL10A, RPL11, RPL12, RPL13, RPL15, RPL18, RPL21, RPL23A, RPL26, RPL27A, RPL28, RPL29, RPL3, RPL30, RPL32, RPL34, RPL35, RPL35A, RPL36, RPL37A, RPL38, RPL4, RPL5, RPL7, RPL7A, RPL8, RPLP1, RPLP2, RPN1, RPN2, RPP30, RPS10, RPS11, RPS12, RPS13, RPS14, RPS15, RPS16, RPS18, RPS20, RPS21, RPS23, RPS24, RPS25, RPS27, RPS28, RPS29, RPS3, RPS3A, RPS4X, RPS5, RPS6, RPS7, RPS8, RPS9, RPSA, RRAS2, RRBP1, RSL1D1, RTCB, RTN3, RTN4, RUVBL2, S100A14, S100A16, S100A2, S100A7, S100A8, S100P, SACM1L, SAMM50, SAR1A, SARNP, SARS2, SART3, SBDS, SCAMP3, SCAMP4, SCARB2, SCCPDH, SCD, SCFD2, SCGB1D2, SCO1, SCO2, SCP2, SCRIB, SDF4, SDHA, SDHAF3, SDHB, SEC22B, SEC61A1, SEC61B, SEC61G, SEH1L, SEL1L, SELENOF, SEMA4B, SEPHS2, SERPINB12, SERPINB6, SERPINB9, SERPINF2, SERPINH1, SF3A1, SF3A2, SF3B1, SF3B6, SFT2D3, SFXN1, SFXN4, SGTA, SH3GLB1, SH3GLB2, SIDT2, SIRT5, SKIC8, SKP1, SLC19A1, SLC1A5, SLC20A1, SLC25A11, SLC25A21, SLC25A22, SLC25A3, SLC25A4, SLC25A5, SLC25A6, SLC2A3, SLC30A1, SLC33A1, SLC35A4, SLC35E1, SLC35F2, SLC35F5, SLC38A5, SLC39A11, SLC39A14, SLC41A3, SLC75A1, SLC7A5, SLIRP, SLMAP, SLTM, SMAP2, SMDT1, SMIM1, SMIM11, SMIM20, SMIM7, SMU1, SNAP23, SNAP29, SNAPIN, SNCG, SND1, SNRNP200, SNRPA1, SNRPB2, SNRPD1, SNRPD2, SNRPD3, SNRPE, SNRPF, SNTB2, SNX11, SNX3, SOAT1, SPC24, SPCS1, SPCS3, SPG21, SPN, SPRYD4, SPTBN1, SPTLC1, SPTLC2, SRI, SRM, SRP14, SRP54, SRP68, SRP9, SRPRB, SRSF1, SSB, SSBP1, SSR3, SSR4, SSRP1, STAR, STEAP3, STIM1, STK11IP, STMP1, STOML2, STRAP, STT3B, STX12, STX18, STX6, STX7, STXBP3, SUCLG1, SUCLG2, SUMF2, SUMO2, SUPT16H, SUPV3L1, SURF1, SURF4, SYNE1, SYNGR2, SYPL1, TACO1, TAMM41, TAPT1, TARS2, TBCA, TBCC, TCERG1, TCOF1, TCP1, TFB1M, TFB2M, TFR2, TGFB1, TGOLN2, THNSL1, THOC1, THOC2, THOC3, THRAP3, TIMCC, TIMM10, TIMM13, TIMM17A, TIMM17B, TIMM22, TIMM23, TIMM29, TIMM50, TIMM8A, TIMM9, TIMMDC1, TLN1, TMCO1, TMED1, TMED4, TMED5, TMEM106B, TMEM11, TMEM123, TMEM126A, TMEM161A, TMEM165, TMEM167A, TMEM184C, TMEM214, TMEM230, TMEM258, TMEM38B, TMEM41A, TMF1, TMPO, TMPPE, TMSB4X, TMT1A, TMX1, TMX2, TMX3, TMX4, TNFRSF10A, TNFRSF8, TNPO1, TNPO3, TOMM20, TOMM40, TOMM5, TOMM6, TOMM70, TOR1AIP1, TOR1AIP2, TOR1B, TOR3A, TOR4A, TPD52L1, TPR, TPST2, TRABD, TRAPPC3, TRIAP1, TRMT10C, TRMT11, TRMU, TRNT1, TRPV2, TSFM, TSLIG3A, TSLIG3B, TSPO, TSPYL6, TUBB, TUBB6, TUFM, TWSG1, TXN, TXNDC12, TYW1, U2AF1, U2AF2, UBE2I, UBE2L3, UBE2M, UBE2V2, UBIAD1, UBL4A, UBLCP1, UBR4, UCHL5, UCK2, UFC1, UFL1, UFM1, UFSP2, UGGT1, UMPS, UNC13D, UNC45A, UNC50, UPF1, UQCC2, UQCR10, UQCR11, UQCRB, UQCRC1, UQCRC2, UQCRH, UQCRQ, UROD, USO1, USP15, USP19, USP20, USP39, VAMP3, VAMP8, VAPA, VAPB, VAT1, VBP1, VDAC2, VDAC3, VIPR2, VPS35, VPS35L, VTA1, VWA8, WDR74, XIRP2, XPNPEP3, XPO1, XRCC5, XRCC6, YARS2, YBX1, YIPF4, YRDC, YTHDF2, YWHAG, YWHAH, YWHAQ, YWHAZ, ZC3HAV1, ZCCHC9, ZDHHC3, ZEB1, ZMPSTE24, ZRANB2
